Paper: PMC11873651
Source: Rummagene, which extracts columns of genes from supplementary tables. Genes are given as human symbols even where the study used another organism, and not in the table's order.

Column: main.nxml-Table_2-PE-Cy7
Genes (7): CD9, IL3RA, MME, KIT, KLRD1, CD33, CD7

Column: main.nxml-Table_2-BV421
Genes (6): CD19, CD81, B3GAT1, CD7, ANPEP, FCER2

Column: main.nxml-Table_2-BV605_ECD
Genes (6): ANPEP, CD34, CD33, CD27, KLRD1, CD5

Column: main.nxml-Table_2-APC-R700
Genes (6): CD4, CD19, CD8A, NCAM1, FUT4, CD38
